Source: Rummagene, which extracts columns of genes from supplementary tables. Genes are given as human symbols even where the study used another organism, and not in the table's order.

Genes (5): CDC25C TPX2 BUB1 PLK1 AURKA
Column: ol-16-03-3070.nxml--Gene
Caption: survival between patients with different expression levels of BUB1 were of borderline significance (P=0.082) (**Table III**)  Univariate analysis of the prognostic effect of expression level of the 5 genes on recurrence-free survivalAURKALowHighPLK1CDC25CBUB1TPX2

Paper: PMC6096274
